Gene lists read by software from the paper's tables and supplementary files (Rummagene). Names were converted to human gene symbols, whatever the organism studied; row order is not kept.

Genes (6): APH1B, BLNK, SH3GL3, THBS1, PLD1, PLD3
Column: 1471-2164-14-372.pdf-11-Gene; 1471-2164-14-372.nxml--Gene
Caption: Analysis software, molecular functions and pathways for differentially expressed genes after radiation in normal HEBC**3**  Genes that activate unique pathways specific to radiation types in normal HEBC3KT1 hrTHBS1>0.01SH3GL3APH1B0.00002BLNKPLD10.0002PLD3

Genes (69): GDF15, RBL1, AGR2, AKR1B10, USP1, BFSP1, F2R, C1QC, HAS3, THBS4, WSCD2, ARL4D, CDC25A, PKP4, FDPS, ZNF436, TSC22D3, ADAMTS6, SERPINB2, SLAMF9, CTBP1, OSCP1, BKGD, APOBEC3C, PPIL6, ID1, TIMM8B, GRB7, CYFIP2, FST, PPFIA4, SLC29A4, SESN2, FAM111B, NPAS1, CSF2, BIK, GNAI1, ZNF177, CA9, HMGN2, ERN1, CUX1, ARRDC4, SPAG4, ERCC1, CTRB2, STAT4, RPS15, KCNRG, SYTL2, EZH2, AGL, NCF2, ZNRF2, ZNF555, SERPINA3, MFAP5, CEP57, CHRM3, C1QL1, IFIT2, CD83, ZSCAN31, FEN1, SUGCT, FAM13B, TXNIP, E2F1
Column: 1471-2164-14-372-S3.xlsx-Predictors-Unnamed_1
Caption: annotations such as predicted genes or EST sequences were removed. The final list of 7**3**  Additional file 3Ratio of differential expression of 73 gene signature that predicts Fe, Si and γ-ray irradiation  Click here for file

Paper: PMC3680091
